Paper: PMC3785497
Source: Rummagene, which extracts columns of genes from supplementary tables. Genes are given as human symbols even where the study used another organism, and not in the table's order.

Column: pone.0075568.s005.xlsx-Upregulated-ensembl_id
Caption: that were upregulated and downregulated (> 1.5 fold), respectively, in K7174-treated cells (Figure 2A, **Table S2**)  Expression profiling data by K7174 treatment in HepG2 cells. Genes showing > 1.5-fold activation or repression are shown. We set a cut-off value of > 100 based on the expression signal.(XLSX)  Click here for additional data file
Genes (902): PPP4R2 ADAM9 PTPN12 MAP3K7 ZFAND5 DDIT4 TNFRSF10B TMEM263 HEXD CTH CCDC50 PRKRA TTC17 BLVRB SERINC1 DRICH1 CEP76 SPATA2L CALU HMGN4 CD63 STX12 PCNX1 TVP23B RABGEF1 TATDN1 PRKCZ EPHA2 MOCOS TRPV2 LTN1 HEXB DNAJB1 TRUB2 KIFC2 TOR4A CCNT2 AGPS SLC25A5 DNAAF9 TMEM87A ASAH1 BACH1 HSPA13 VANGL1 TAOK3 HSDL1 PHC2 H1-10 MEX3C ABRAXAS1 SEPTIN10 ZBTB38 LRP8 COPA LAMP2 SLC7A2 SLC1A4 LTBR PCM1 BOD1 FTHL17 SELENOS TRIM52 ASMTL VPS13A CRIPT EP400 GPAT4 GBE1 CENATAC GADD45B PF4V1 GCLM CMTM3 SWAP70 CUL4A KTN1 SLC33A1 RAB4B FOXK2 TTLL3 RUSF1 RBM6 SELENOF IL6ST P2RX4 IER3 KDM4A KDELR3 UBXN4 BCL2L2 GADD45A AKTIP ZDHHC9 MGST1 LTAP1 IGBP1 EIF5 NAGK RRAGC CGRRF1 CKAP4 BRD8 RNF41 PDPK1 ORMDL1 INPP1 RALGDS CSNK2A2 LEMD2 MIDN ELMOD2 MARCHF8 PAWR PGD BCAR1 ZC3H11A SQSTM1 MICA SPTAN1 MTRF1L SENP6 PWWP3A FAF2 LETMD1 BNIP2 RMC1 DESI1 RNF19A CD164 WASHC4 ELMO2 PRKAG1 ADM TJP1 TULP3 TGIF1 TBC1D15 PANX1 TRAPPC6B NAMPT NGRN USP1 GOPC ZNF91 APLP2 FBXO25 EHBP1 FIZ1 DCTN6 GATAD1 SLC25A38 SNX14 ACSL1 TMEM106B UBE2Q1 ICE1 ERRFI1 TIPRL CRBN NCK1 TNFRSF1A UFL1 DYNC1LI1 CD79A STX7 ZNF708 SPAG9 BIRC6 ACTR8 SH3GLB1 SERINC3 ACBD3 RAP2B RAB10 MED10 PPP2R2A YTHDC1 SLC25A37 ZFYVE16 WTAP AHI1 ETFRF1 ACTR10 DUSP6 RHOBTB3 PURA GNL2 FBXW11 SEC24D FADS3 RB1CC1 GCNT3 UBA2 MRPS35 SEC24B OGA JUN DSG2 KIFAP3 ITGAV GARS1 RPS6KC1 DNAJB4 RNFT1 ZNF263 COL16A1 ZNF529 ERICH1 ICAM1 GSR CLDND1 PPP2R5A TNFAIP1 MTERF3 UBE3A B4GALT3 DEF8 TMEM39A DERL1 STAT3 CLDN12 MXRA7 KCMF1 ATP2B1 NCOA7 SRSF11 CACNA2D4 ASNS MZT1 WEE1 CHKB TRAPPC8 RPRD1A RAB21 AZIN1 PPP2R3C COBL AKR1B10 TARS1 COPB1 ILK ABCC3 RIOK1 TES G6PD GRAMD1A ABRAXAS2 TBC1D8 SPSB3 SUPT3H OSBP IL6R ATG2A WAPL LMO4 SECISBP2 SLTM ZDHHC18 CEP104 SAP30L ATAD1 ZNF84 ATP6V1G1 RNF14 ASF1A FAM53C PTPN3 HPCAL1 MICU2 RAB3GAP2 CHSY1 ATXN3 ZNF33A SUMF2 VASP RNMT ARL5B TMEM127 CERS5 LRRFIP2 CCDC82 STRIP1 BTAF1 NUB1 EIF1 KEAP1 MED19 ZFR CHMP2B UBALD2 CNNM4 UBXN2A PTPN2 MET IFT20 TRIP4 PGAP6 ZFAND1 SLC38A1 MAPK6 CREBZF LONRF1 PHAF1 AFF1 UNKL BLOC1S2 PRKCI MYL11 MMGT1 NOL3 RNF13 NBAS DDX42 GHITM PYGB WDR13 FZD5 MKRN1 MISO1 DNAJC21 DNAJB6 TRIM44 NBPF1 TNFRSF10D NXF1 YJU2B YES1 SLC20A1 CAMLG USP47 COPS2 TGFBI B3GNT2 AFDN WIPI1 R3HDM2 GPBP1 SPAG7 ADORA2B EIF3M RHPN2 BRAP CBL SELENOI CLK1 WBP2 AGFG1 HERPUD1 GLRX2 RALB NDFIP1 NUP58 TBKBP1 CYP20A1 OSBPL10 CGGBP1 LGALS1 SEC16A HYCC2 NSRP1 CLCN3 DDX50 KDSR POLD4 ATP6V1C1 KBTBD2 ESYT2 RNF139 KIF21A KDM3A TNFRSF10A SDC4 ARL13B C6orf62 IQGAP1 FNDC3A KLHL5 DHX36 ARF4 KRT71 TAF1D MAPKAPK5 PNMA1 MSANTD2 NFE2L1 RNF111 SIRAL2 MEPCE ZFAND2A ELOVL7 SLC4A7 DMTF1 SLK VEZT LNX2 NDOR1 LONRF3 CLIC4 GLRX TSG101 DIS3 ZC3H15 JOSD1 GCLC FST NEU1 CSTA BTG1 LCOR S100A10 NDFIP2 DIPK2A BCL2L1 SIAH1 UBE2H IFRD1 CCNI WDSUB1 MARK3 GFPT1 EXT1 RASSF1 ANKRA2 IQCB1 SPAST TAX1BP1 AFTPH EIF4G3 H1-0 HEATR5B ARGLU1 PGM3 CCAR1 UBLCP1 POLR3D CDYL RNF11 INTS10 IFNGR2 PNISR SEC23IP JAK1 SMAD4 SYF2 OLA1 BIRC2 PIKFYVE MAX AMMECR1L FBXL4 DAAM1 ZNF274 CSNK1A1 ANKRD12 TOM1 TRIB1 DDX59 OSTM1 MICB ZBTB43 FNTA DUOXA1 NPIPB13 BCAT1 ARL8B TLK2 EIF4A2 MED8 ELP2 CREBL2 ACTR3 ZNF266 FNBP4 PIM1 BCL6 SETD2 SLC35A5 HOMER1 CDC37L1 RAB43 RNF146 FAM114A1 RSRP1 CCDC88A SNX25 HAUS2 SLC7A1 ELL2 NGLY1 L3MBTL1 ZC3H8 CCDC107 NRBF2 DNAJB9 LUC7L NSA2 KDM6A ZNF561 DENND10 ABHD3 CCDC59 MAN2A1 ARRB2 PELI1 LUC7L3 GCKR SC5D USP8 ARHGAP12 TBC1D20 FBXO38 FBXO34 BAIAP2L1 RMP64 REEP3 IRF2BP2 NR0B2 GCC2 LCMT1 CDKN2AIP MAP2K4 WHAMM GPBP1L1 VMP1 ZFAND2B CLK4 STX16 SCN5A RETSAT ZNF581 FBXO11 C18orf32 MIA2 RILPL1 GSDME ABI1 SLC66A1 SESTD1 OTUD4 AP1G1 CIRSR TMEM192 SERPINE1 ZMYM5 FBXO30 VEGFA SETX RND1 PLAA EIF2A OSER1 ZNF451 UBE2D3 CPAP CDC42EP2 NR3C1 ATG5 HDAC5 ACOT9 TMSB10 CEP350 CLCN6 OGT WDR26 ESF1 ITPRIPL2 MKLN1 KIAA0319L ISG20 HERC4 TDRD7 MFN1 SGSH GLTP GPRC5C TUBB2A OFD1 STX2 COG3 NR1H2 MGAT4B DUSP16 SOS1 WNK1 ABTB3 GTF2IRD1 DELE1 GTF2H1 PPFIA1 LPIN2 RIPK2 YRDC TANK BET1 ERBIN EIF3A ZNF277 ISCU YPEL5 UACA RBM28 GOLGA5 NF1 WSB1 TOM1L1 HSPA8 CTSL PPP1R2 ITPKC KLF6 AP1AR CLGN CTNS ZNF664 LRRC8A DDIT3 CDKN1A CERT1 SPTBN1 FBXO42 HAUS3 SP140L OSBPL2 PCNX4 VPS37A KYNU ERVK3-1 RMND5A SPPL2A CRELD1 HAPSTR1 GOLGA4 ZFAND6 IFT74 RNF141 C1orf52 ZCCHC8 DNAJC12 TCF25 PHF3 PILRB ZBTB20 MFSD11 CHMP7 GDF15 MARS1 PPP1R35 ATP6V1H KIAA1143 CLK3 LPCAT1 NCOR1 GOLGA3 WDR11 AKAP8L SPG11 SVIL CLIP1 MAP4K3 ENTPD4 ARHGAP17 CREB3 NAPG OR10H4 FAM50A SRP54 DPH7 TSC22D2 USP9X CYB5R1 GOLIM4 SNW1 MED9 NINL SAT2 SLC3A2 CALCOCO2 SESN2 PIK3C3 SLC67A1 ANXA7 PHYKPL HES4 TMF1 CDR2 MUS81 GCC1 SGK3 MCL1 RDH10 PHTF1 ASXL2 SEC24A RALA STX3 S100A6 RAB9A TNFRSF12A GOT1 MKRN2 IRF1 CAST RHOC NPC1 BCAR3 CMTM8 ENSA STK40 OPTN RTN3 LDLR MOB2 SERTAD2 RPS6KB1 UBE2D1 ATF4 EPB41L5 ARFGEF1 RAB2B COP1 CD58 CBS DCP2 NFIL3 CDK7 NMD3 CDC16 ATXN2L POLR3C SARS1 RCN1 TAB2 JAG1 PIM3 SACS ATF6 NEDD4 KLC1 DYM MAFF PRNP ZNF655 GLG1 SFN PNRC1 NBPF3 SLC1A5 WHR1 MORC2 TBCK DUSP1 CUL7 FAM199X IREB2 METTL23 RNF145 SUSD1 RANBP9 ARL1 KRAS CPNE8 MANBA YME1L1 GK CCDC47 FAM174A CCDC92 CD151 SARAF TRPM7 IGFBP1 PPP6R3 PPM1B RAB6A CHMP4C TTC19 VPS4B RNF24 SERPINB1 YIPF4 PAM STIM2 RBM7 ABCD4 HKDC1 CHTOP ETNK1 RAD17 ITGA2 HEATR6 TRIM27 MYADM PDE8A BBC3 HLA-E FLVCR2 ASAP2 STXBP3 PPP1R12C B4GALT5 S100A13 SUGT1 SCARB2 KAT6A S100P RRP12 NFAT5 SLC38A7 EXOC1 CAMTA2 SLC7A6OS MTHFD2 FOXN3 TRIB3 ATG14 GOLT1B KIFBP CD2AP PPP2R5C PIGL CHD1 GLA HGS PPP2CB WASL MEAF6 RDH11 IFNAR2 RAB3IP IMPA1 SGF29 TNRC6C SAT1 IKBIP ZRANB1 FLII ARMCX3 RIOK3 ASAP1 CHD9 H1-2 ANKRD10 CTSB ANKRD18A PPP2R5E ZNF146 MARCHF6 CEP57 POLI OSGIN1 ENPP1 CSNK1E PICALM GOLT1A ZC3H14 SPRY4 LRRFIP1 CIRBP CEBPG ACVR1 GNPTG ATF2 NPDC1 RAB33B NAT9 SLC12A4 DHRS3 PJA2 CDV3 FRA10AC1 ACYP2 TXNRD1 BLZF1 GZF1 DDX5 DENND5A RNF213 POLR3E NT5DC3 INHBE FXR1 GNA13 SMIM14 RBM15 NPHP3 IGF2R CARS1 CHIC2 COG6 JMJD1C DAPK3 ZBTB17 TTLL4 PLK3 PUS3 ZNF37A GTPBP2 LAMB1 ETS2 ABCA5

Column: pone.0075568.s005.xlsx-Upregulated-symbol
Genes (1146): SNX14 RALB IQGAP1 ABCC2 HAPSTR1 IL6ST FNDC4 NAPG CDC42EP2 SYF2 MTRF1L TRUB2 TMEM263 NAGS LRRFIP1 UBXN4 EPS15 STXBP3 CTH ZC3H14 BCAR1 LGALS3 MAFF CSTA OFD1 PNISR AKR1C2 PLAA RPF1 SUMF2 TCP10L OSGIN1 LCMT1 TRAPPC6B RHOF AFF1 ANXA7 OLA1 ENSA FAM107B GNL2 CAMTA2 MEAF6 SPTAN1 ZC3H8 ZNF581 MRPS35 CYP20A1 LEMD2 POLR3D RDH11 S100A13 ATXN2L MICU2 ROCK2 BRD2 DELE1 SFN FBXO42 ELOVL7 PCCA RILPL1 CLK4 FAM3C TCEA1 MGST1 TDRD7 ITGAV RAB3GAP2 BCAR3 PNMA1 SLC35E1 B4GALT5 MAPK6 NEDD4 HSPA8 SLC25A16 RPRD1A L3MBTL1 TNFAIP1 ATG2A SLK RPL10 ERICH1 NAXD RRP12 CYB5R1 PHF3 PPP6R3 SNTB1 RAB43 INTS10 MKRN2 TOR4A HMGCL MANBA CDKN2AIP LCN2 DYNLT1 FLII EXOC1 ANKRD11 RMC1 ATG14 SLC1A5 COG3 TSG101 SLC1A4 GBE1 BCL2L2 RMND5A HABP4 SLC26A11 CD2AP NFAT5 DNAJB9 DERL1 TBKBP1 TMEM131 POLR3C HSPA13 OSBP RALGDS TNFRSF10A RBM7 MAP1LC3B2 MOCOS PGAP6 NCK1 BTAF1 HAUS2 PPP1R12C FUCA1 CEP95 EPHA2 HKDC1 ASAP1 POLI FBXO34 ZNF37A DDX42 TXNRD1 GGNBP2 EIF5 ARL13B KLHL5 OPTN ARF4 CFAP36 SDAD1 ARFGAP3 WTAP SLC20A1 RAB6A SPSB3 OSER1 MAP1LC3B LTBR MZT1 GTF2IRD1 NR0B2 SERPINE1 PANX1 DENND10 MEX3C NDOR1 ETS2 TANGO2 GOLGA4 UFL1 RASSF1 PF4V1 INHBE RMP64 SPTBN1 SNW1 CCNYL1 HEXD TOPORS ESF1 STRIP1 MYADM TUBB3 TXNDC9 VPS4B EIF2S3 SDC4 SOD2 RNF11 UXS1 ARL6IP6 VEGFA RBM15 TNFRSF12A C6orf62 EIF4A2 MED8 PAWR PLD3 GLRX TSC22D2 TRIP12 RAB21 NEU1 RABGEF1 METTL22 NFE2L1 ERRFI1 NME7 ACTR3 DCAF5 MSANTD2 CNIH2 PRRC2B SETD2 LRP11 SP140L PDE8A AGAP3 ALG2 MKLN1 CARS1 TMEM192 KRT23 HES4 LMO4 CDYL BNIP2 DYNC1I2 TLK2 ZNF277 BCAT1 CTSB TIMP1 ADM GTF2F2 RAB2A ARL5B TMSB10 EPB41L5 IQCB1 PTPN3 ZNF664 TNFRSF10B MFN1 RNPC3 ACSL1 CAP2 C18orf32 NKAP EXT1 SLC25A36 CDS2 CGRRF1 DVL1 TOM1 BRD8 AGFG1 MBD4 PPP1R21 RNF103 GTPBP8 CCPG1 RRAGC CHTOP FBXO8 DUOXA1 FAM199X SIRAL2 PURA TMEM127 WDR11 ATL2 TRIB3 JOSD1 DNAJB1 TTC9C USP31 INPP1 WSB1 SUPT3H RND1 DHRS3 ZBTB17 SQSTM1 NT5DC3 TTC17 ATG12 HDAC5 KRABD4 HEXB DLG5 WEE1 SLC12A7 SPAG7 DNTTIP2 AP1G1 IGBP1 NGLY1 GDF15 LONRF1 SUSD1 TALDO1 COG6 MGAT4B SBNO1 RSRP1 JAK1 YJU2B AFDN LMBRD1 CACNA2D4 FAM50A NR1H2 RAB9A TARS1 AP3D1 PIK3C3 MICA SLC38A2 EVI5 CCL20 PPP2R5A ZNF451 ZRSR2 MINDY3 PRNP SLC35A5 ATF4 MBD1 C1GALT1 NAT9 CEP170B H1-0 MET TSLIG2 ZNF529 JAG1 ZC3H11A SACS RIOK3 KAT6A THG1L RNF41 WASL SIAH1 SMC6 SGF29 KRIT1 STX7 NUB1 CRIPT ARL1 RHPN2 PCNX1 LPIN2 STX2 ABHD18 MIB2 MED10 TNRC6C IGFBP1 CLIC4 SERINC1 DSP CEP57 ZRANB1 CHMP4C PPP2R5E SPG11 TRIM8 TEAD3 CPNE8 CAMLG SYS1 CLDN12 KIAA0319L USP1 CD164 NCOA7 MISO1 MAPK13 EPAS1 GRPEL2 PTPN12 TVP23B CGGBP1 HAUS3 DNAJC10 CLCN3 H1-2 GET4 NDUFAF7 ETFRF1 KDM6A PHLDB3 GTPBP2 CBL CAB39 ZCCHC8 UBA2 ABHD3 GPBP1L1 DUSP1 FOXN3 TRPV2 PHF14 MTARC2 STIM2 SNAPC3 SERPINB1 MAPKAPK5 IMPA1 CD63 SPATS2 SEC23IP FAF2 ZNF708 JUN ISG20 DMTF1 SAT1 ATXN3 CCDC174 FNTA GNA13 CCDC59 ZFAND2B SENP6 IBTK PRAF2 ARGLU1 CUL4A RAP2B ILK BOD1 MAP3K7 TMF1 NXF1 KHDC4 FTHL17 FLNB EID2 SLC2A6 GSDME DCP2 WBP2 VANGL1 BCL6 FBXW11 DIS3 PNRC1 KRT71 OR10H4 NOL3 ACYP2 QSOX2 SGSH REEP3 ZFAND1 TTC19 CEP76 PJA2 CNNM4 XPOT CMTM8 ATF6 ISCU AFTPH AMMECR1L CBS COQ10B AKAP8L CERT1 PIM3 ABRAXAS1 SERTAD2 FXR1 PRKAG1 FBXO25 SCARB2 CES1 GFPT1 PPIL4 IFT88 IK CDC37L1 DUSP16 WDSUB1 DNAJB4 WIPI1 GSR DHX36 DDIT3 IL32 GATAD1 DIPK2A BTG1 RBM28 ZFAND6 ESYT1 ADAM9 CHKB NR3C1 KRAS ZNF410 TMEM167B FRA10AC1 MAP2K4 NGRN GCKR PPP1R35 COL16A1 RABGGTB VPS13A MTHFD1L CEP55 IRF2BP2 MT-ND6 IER3 NLN HMGN4 ZNF12 ACTR8 HSCB KDELR3 MYL12A SLC19A2 GPAT4 LGALS1 PPP2R5C ERBIN CCDC47 GOLGA5 RNF115 TATDN1 RAB3IP DAPK3 UBE2D1 MAX RNF146 INTS7 SMAD4 LDLR ZNF791 PHAF1 RRAS2 ZDHHC9 PSAP CCDC82 SVIL SLC9D1 ZMYM5 TTC14 UBXN2A CARD19 PELI1 R3HDM2 TLE1 MBNL2 CEBPB FNBP1L SUN1 SPATA2L NBPF3 HLA-E ZFAND2A CDC16 HERPUD1 DMAC2L RBM6 LRRC8A CSNK1E EIF3A ZNF274 NFE2L2 CCAR1 STX3 TMEM87A YPEL5 DEGS1 RIPK2 PPP2R3C CLGN CHSY1 PIKFYVE DENND5A NPHP3 OTUD4 ABCC3 KIAA1143 RALA PRKCZ GPBP1 LRRC41 TMEM106B TES GRAMD1A PCNX4 CPAP ANKRA2 KIFBP ATP6V1C1 CD79A IFNGR2 WDR13 TCF25 BLZF1 GNPTG SYNJ2 GOLT1B CCNL1 HSD17B11 ASF1A CERS5 CCDC88A RNF6 ABCA5 ENTPD4 FLVCR2 SLC12A4 DYM CTNNA1 NSA2 SPAG9 CLCN6 TULP3 TAOK3 PDPK1 RBL2 SLC38A1 DAAM1 NDFIP1 TRIM44 SLC33A1 DNAJC21 EIF2A FBXO38 H2BC15 ARFGAP1 RNF213 SCFD1 COA8 S100P ARHGAP17 IREB2 VMP1 SEC24A ZBTB38 SGK3 SLC25A5 PCID2 ZNF263 CALU IL6R GCC2 TXN TBC1D20 ACOT9 WNK1 IGF2R MXRA7 UFM1 ARHGAP12 BACH1 YIPF5 HYCC2 RAB2B PARD3 UPF3A GCC1 MIER1 AGPS ADORA2B JMJD1C RAB4B GOLGA3 SPRY4 NAGK KCMF1 ACTR10 ELL2 NDFIP2 SPAST CHIC2 COPS2 CLDND1 ZNF33A CENATAC FAM174A RETSAT RHOB FEM1A COP1 HPCAL1 CREBL2 RPS6KB1 CHD1 RCL1 KIFAP3 CREB3 ZNF117 MTERF3 MKRN1 FIZ1 SLC7A2 CHMP2B COBL SEC24B CCSER2 CEP350 ZBTB43 MMGT1 TRNP1 CIRBP RTN3 GCLC CTSL SEC24D MCL1 GLA ELOVL5 RAB10 EIF4G3 ENPP1 PLK3 PTGR1 TM4SF1 YME1L1 NUPR1 CBX6 EIF1 RUSF1 ACYP1 TTLL4 CTNS TMEM59 SEC14L1 NUP58 ICAM1 PCM1 MORC2 AHI1 TRAPPC13 PGM3 BBC3 CLK1 CSNK2A2 IFT74 RAB33B FAM133B GZF1 GINM1 STK40 ZNF146 DUSP11 OGT ABCB1 SETX CREBZF TIPRL TBC1D8 TRIM52 NSRP1 MIA2 ASAH1 FNBP4 SLTM IFT20 LONRF3 GLTP TRAPPC8 PHC2 ITSN1 TAF1D MICB SH3GLB1 FEZ2 ARL8B TAB2 INO80C PHTF1 AKTIP ARHGAP27 PPFIA1 KLF6 PRKCI LTN1 SLC25A38 SLC38A7 TFE3 ARRB2 PPP4R2 ELP2 TMEM181 MIDN CDC50A CCNL2 ATAD1 SECISBP2 MFSD12 C1orf52 ARFGEF1 FAM114A1 ZFAND3 DEF8 OGA NFIL3 FBXL4 LRP8 ATG5 ZFYVE16 DDIT4 AKAP9 ZNF84 SLC66A1 PUS3 TGFBI SNX24 HPD TPD52L2 POLD4 KTN1 IRF1 CHD9 YES1 USP3 USP8 BAIAP2L1 SCN5A NEDD4L SLC25A37 MAP4K3 TRIB1 DNAAF9 PRKRA CDR2 SLC7A11 GTF2H1 RXRB RDH10 PYGB SRSF11 TNFRSF10D ACBD3 CTDSP2 IFNAR2 G6PD CCDC92 VMA12 GHITM PDXDC1 LRRFIP2 FADS3 SLC7A1 TUBE1 TMEM42 UBE2D3 TUBB2A SRP54 SMIM14 CENPE KBTBD2 S100A10 TRIM27 DPH7 TNFAIP8 MAP7D1 ZNF143 BLVRB FST CAST MARK3 SOS1 YTHDC1 DCP1A USP47 GCLM UACA FAM91A1 HP1BP3 LETMD1 STX16 CCNT2 DSG2 KEAP1 SAT2 TOM1L1 PNRC2 FOXK2 ZFR PRPF38B WHR1 ACVR1 EIF3M AZIN1 DNAJC12 PHYKPL CD151 ABI1 FAM53C B4GALT3 GADD45A GOT1 UNKL GOLIM4 CCDC50 CD55 KIF2A BIRC6 FBXO30 NAMPT LARP1B HEXIM1 PIK3CD NAA35 SRXN1 ROCK1 RAD17 SAP30L CRELD1 HOMER1 VASP JRKL ABRAXAS2 SESTD1 ZNF639 LAMB1 CMTM3 ARMCX3 PTPRH CCNI ANKRD18A CYTH1 RBCK1 PIGL DDX50 MED19 GOPC ASXL2 RNF19A NF1 TAX1BP1 S100A6 SLC67A1 ASAP2 RIOK1 ABTB3 TNFRSF1A SNX25 TANK HEATR5B ZNF561 ZNF655 SLC17A5 BET1 YIPF4 MUS81 TJP1 CSNK1A1 ST3GAL5 HERC4 RB1CC1 DUSP6 HEATR6 CEBPG SUGT1 ZDHHC18 RABEP1 VEZT TRPM7 GLG1 GCNT3 ZBTB20 KDM3A SESN2 CKAP4 RNF13 DNAJC25 SARAF DDX5 SKAP2 ZNF266 UIMC1 ZFAND5 CLIC1 COPB1 STAT3 RHOC UBE3A NBPF15 KYNU ETNK1 DYNC1LI1 MTHFD2 FNDC3A PGD ATP2B1 UBE2Q1 SEC22B SDCBP KIF21A ZNF91 LCOR ATF2 ITPRIPL2 NBR1 BSDC1 ORMDL1 SLC39A9 ESYT2 PRPF18 BLOC1S2 MDM2 IFRD1 APLP2 VPS37A KDSR PIM1 PPP2R2A SLC4A7 AKR1B10 NPDC1 SERPINB6 CRBN EHBP1 ITPKC NUCB2 CEP104 SLC3A2 CLK3 PICALM METTL23 FBXO11 YRDC RHOBTB3 TTLL3 KIFC2 ANKRD12 CLIP1 RPS6KC1 WAPL PPP1R2 ELMO2 CD58 RNFT1 ATP6V1H STX12 LAMP2 ANKRD10 RCN1 GOLGA8B P2RX4 SC5D USP9X BRAP RNF145 COPA ASNS ABCD4 NCOR1 ELMOD2 LRIF1 ATP6V1G1 WDR26 ASMTL ZC3H15 GPRC5C FMR1 PTPN2 RNMT RPP40 CNIH1 AP1AR POLR3E DESI1 PPP2CB H1-10 RNF14 EP400 CUL7 ZDHHC17 RNF141 CHMP7 PAM KLC1 PREPL CUL3 MED9 DCTN6 NRBF2 RNF24 TBC1D15 TRIP4 GOLT1A HGS CDKN1A RAP2A CCDC107 MAN2A1 KDM4A PPM1B CCNQ BCL2L1 CALCOCO2 TMEM39A DNAJB6 GLRX2 OSBPL2 LARP4 ANKRD26 MEPCE DDX59 SEC16A EXOC6 MFSD11 OSTM1 HSDL1 UBLCP1 SERINC3 LPCAT1 GADD45B LNX2 RNF139 BIRC2 NMD3 PILRB MSANTD3 PEDS1-UBE2V1 FZD5 CDV3 LUC7L RANBP9 ITGA2 GK SLC7A6OS XPNPEP1 WASHC4 LTAP1 OSBPL10 RNF111 NBEAL1 NPC1 UBALD2 CDK7 UBE2H

Column: pone.0075568.s005.xlsx-Downregulated-ensembl_id
Genes (897): TF MRPL40 TMEM258 NDUFB6 UPF1 BAX AMZ2 EXOSC5 HSPB1 PKM SNRPC WDR83OS CDC45 RPS27L NDUFC2 MAIP1 TUBG1 CYB5A ELP1 ABHD14A-ACY1 IMP3 TMT1A RAB17 GGH HNRNPD HNRNPA2B1 AP1S1 PLAGL2 ENO3 DUSP9 NAA38 SELENOW IDH1 NR1H3 PYCARD SPCS1 BATF ANXA6 SLC25A33 DBI LYZ DECR1 TIMM21 SDHD EIF3B UQCRH DYNLL1 CASP6 PFKFB4 EEF1AKMT1 DNMT1 RPL36AL VOPP1 PON3 STARD7 APOH MAST1 SRD5A3 MCM3 MRPL41 SPR SLIRP KIF20A ATP5MC1 NAAA MRPS2 BPNT1 POLE2 MRPS14 CSK CSTF2 NUP210 CCDC142 HILPDA ATP5F1B RPS19BP1 ALDOC CAT ADRA2C AKT1 KYAT1 NDUFAF5 MSH2 SHCBP1 SMYD3 SRSF9 GPR160 CBY1 MRPL11 DKK4 MRPS18C MRPL23 RFC2 TMX1 RPIA NEK6 METTL27 NDRG1 TAF11 RIDA HSP90AB1 GPX3 PCYT2 MSH6 DARS2 PKP3 TSPAN6 CCNB2 ADISSP SSRP1 UBE2N SLC25A11 CDK2AP1 PRDX2 LSM3 UBL5 RMI2 CCDC69 MCEE RPS27A CDK1 EBP FKBP11 ALDOA TEX264 ARL4D POMGNT2 PAH COX17 TMEM126A SDHAF3 NASP NOP14 FADS2 ESD DYNC2I2 WDR77 MRPS33 KIAA2013 ALDH1B1 TMEM135 TLE5 ALDH1A1 RHBG CCND1 GPER1 JPT2 HHEX SFXN3 COX7B LSM7 ANPEP PCNA BCKDHB CDCA8 MTHFD1 NDUFC1 CPN2 ALYREF CHEK2 RAB5C GINS4 MTLN CETN2 NCAPG2 TMEM97 MAP4K4 HSD3B7 LMNB2 RPL26L1 PPP1R16A RFC4 PSMA2 METRN NDUFS5 ZFTRAF1 ETV4 NCAPG TUBA1B SNRPG MCM2 RBBP4 SLC25A19 ARL2 ERGIC1 FUNDC1 LAP3 PFN1 CUX2 UBE2T TMEM98 COBLL1 NT5DC2 MRPL50 SACK1D MASP2 GLRX5 DNAAF5 POP7 ST6GAL1 ANG LPAR6 HADH NHP2 SDHA SLC25A1 TRMT112 ASRGL1 MEIS2 MGME1 SLC2A9 AGK SDHC ZWINT IMMP1L ASH2L CLPP STMN1 ACAT2 DMAC1 RFC5 FTCD HNMT HK2 RRP7A BOLA3 SCRN2 CHDH TMEM205 COX8A ATP5F1E MT1B SNRPF IFI35 MT2A DTYMK TMEM160 MTX1 DGAT1 ZMAT5 FITM1 TMPO PDIA6 NDUFA9 FMC1 ANKRD39 ROMO1 GMNN MDH1 RBP1 TPGS2 SDC2 PRELID1 TACC3 ITGAE NDUFA2 F12 MVB12B CISD1 MRPS28 FABP1 MRPL19 GDPD3 MAT1A ALKBH2 NUDT16L1 CRELD2 CENPX TM7SF2 CENPS UROD AGTRAP SLC11A2 HMGN3 RUVBL1 ITGB1BP1 CYB5B CD320 TAF9B ARHGAP18 TIMM13 F11 ATP5F1D ANXA4 NDUFA1 CPSF4 NEIL2 CENPM GPC3 XPO4 ICAM3 BLOC1S1 MYBL2 UBR7 MRPL49 MRPL39 EIF2B1 TCEAL8 COX14 CDC6 UGT2A3 SAA4 PACSIN3 MICOS13 CTSH MVK LSM6 ANP32E PAFAH1B3 CLN3 SNRNP25 CNP IFFO2 HYAL2 RRM1 BCCIP MPC2 PNP KNTC1 FKBP1A MRPL30 NIPSNAP1 SAAL1 DCLRE1A GLUD2 NEDD8 PIK3R1 TFB1M DGAT2 THYN1 DEK AGT FAM169A SDF2L1 YDJC HNF1A ATIC HOXB3 MRPL24 HNRNPL SYNCRIP THAP11 SOD1 IL17RB NUDT8 RTN4IP1 TKFC MT1A PAXX DPCD LIME1 SESN1 ACAA2 CGREF1 ANGPTL8 RPA1 NUDT5 MRAP LYPLA2 NOP16 NUP155 ACTA2 PARP2 ODAM C4BPB MPHOSPH10 FOXRED1 VDAC3 ECHS1 SUCLG1 MRPL14 CHPT1 TTC1 MCM4 PLLP HSPB7 MRPS34 SLC27A3 BRCC3 AFP FARSA COMMD9 SULT2A1 ARF1 HES6 NDUFS3 MRPL13 GLT8D1 SEPHS1 ELAVL1 CHAC2 ATP5ME RWDD1 COMT PSMG1 CRLF1 DARS1 NDUFAB1 FBL CST3 DCPS COX15 SLC2A4RG EIF4E2 PDGFRL GINS2 PPP1R14B AP1M1 ZFYVE21 TFDP1 NTHL1 LAMTOR2 ACD APOA4 BRI3BP SEMA4G NDUFV2 EEF1B2 TMEM203 UQCRQ NDUFB1 CNPY3 SLC51A SNORC ARSG UBL7 TPX2 ZNF689 APOA1 CTSC PPIA ALG6 MT1F CHAF1A SLC25A10 CEACAM1 ACSL4 NEDD9 TPI1 NUP85 PPA2 DNPH1 NDUFB7 EXOSC4 TMEM45A CHID1 XYLB B9D1 ZNF207 POP4 SCP2 UBAC1 MPC1 POP5 RPS6KA3 CDK6 C1orf115 AIFM1 TM7SF3 TMEM74B PGM2 EPHX2 COX16 BANF1 TMEM106C GCHFR LOX STAT5A TBX5 HSDL2 MZT2B RILPL2 RAD51AP1 UBE2L6 POLR2I ADH5 MAD2L1 SLC27A2 QDPR ELP5 PSMB5 EME1 PSMB8 PAQR8 RUVBL2 SLC38A5 PSMA4 LCAT HSD17B7 GAMT PITX1 HNRNPR TOMM40 PCSK9 SLC61A1 PRPF6 MRPL3 NDUFA8 SP5 GTF3A LRG1 PA2G4 CHMP2A DAG1 CCT5 CENPV NR1H4 GON7 PLOD1 WDR18 HMGB2 ECHDC1 CMBL LGALS3BP DGCR6L LRRC61 GATB C17orf58 LIG1 HDAC1 ZNF576 SNUPN LALBA EXOSC3 PTDSS1 ATAD2 IGF2 NDUFB2 UBE2C NREP ZBTB7A GSTM3 NAT10 PIPOX OSTC CACYBP PGAP2 AURKA THOC6 TMCC1 CDCA7 RPS2 SNRPD2 SERPINF2 MRPS24 HRAS SNRPD3 ADK DLAT PLPP3 FGG POLD2 PECR PBK INTS9 FZD4 COPZ1 ANP32A SORD MSRA HAUS1 NSF DPP4 SPC25 BARD1 RFC3 SIRT3 CXXC5 GLUD1 RNF128 MRPL35 MTTP ENPP3 NET1 ALDH18A1 FEN1 POLR2L CCDC51 DGUOK BRPF3 IGSF1 LRP4 SF3B5 B4GALT2 PRXL2A MCM6 ALB NPM1 ELOVL2 RARRES2 MTAP ACTN4 HSD17B10 PRUNE1 RBBP7 RNASEH2A FGA RAB4A TYMS GSN CSE1L ANKRD16 DIO1 IDH2 BST2 TPM3 TXNDC17 CHAF1B PPIL1 WWP2 PRELID2 SDC1 TOE1 STX10 ASGR2 SYNE4 REPIN1 SPARC UQCC5 MRPL17 TRIAP1 RNF126 GADD45GIP1 GSTO2 CKB XRCC6 MALSU1 PGM1 MRPL16 PRC1 POLR2G SCO1 TEDC2 SIVA1 ASB8 MRTO4 PGK1 NME3 SLC37A4 TUBA1C MT1G DUT SERPINA5 THOC3 SAMM50 THEM6 CDCA4 MARCKSL1 POLR2E DCK ECH1 IDH3B IFI30 DDX39A MGST2 FDXR RRM2 ENOPH1 TTC39C ZNRF3 CCNA2 VWCE SHMT1 AADAT CHLSN EED ZBED1 CCNB1 CCDC124 ATP5PF SNX17 ZSCAN5C GEMIN5 TTR KIF11 MTFR2 TOMM22 POLE3 SNRPB PEBP1 MRPL28 ATOX1 RITA1 TK1 PAPSS1 NTMT1 LIPA ASCC1 CKAP2 OAF NUTF2 SZRD1 HDGF C1orf53 PRADC1 MICOS10 SIX1 SAC3D1 LGALS2 TMEM14A PON2 NHERF1 HACD3 VIL1 MRPL27 ONECUT1 CSRP1 POLR3H CRISP1 COQ8A RHOT2 RNF144A SIGMAR1 TUBB GEMIN6 SEM1 SRM HNRNPC SMARCD2 PPIF VAMP8 CPT2 ALAD GOT2 CDCA3 MCM7 NDUFS8 PAICS SERPINA6 LPCAT3 PRMT7 COPS7A NUP188 ENO1 COA3 SLC27A5 CDC123 CPS1 APOBR GTF3C2 HNRNPM ARSL IFITM1 PRPS2 HAMP ACAA1 NDUFB10 ATP5F1A IARS2 NUP93 DDX6 TIMM8B CDC20 CRLS1 TESC FUS METTL17 GJB1 KIF22 AK2 CBX1 SCD IFT25 FSAF1 NUDT4 ACTB STEAP3 CDK4 IQGAP2 SLC33A2 MCM5 FN3KRP CYC1 RPA3 NMT1 LRP3 SUV39H2 ALDH7A1 AURKB DCTPP1 CPPED1 PRDX1 ARLN KIF2C CYREN STARD10 HSPBP1 DNMT3A AP1M2 DBNL SUB1 PEMT CUTA TXN2 HAT1 CDK2 GRWD1 ZBED3 CSTB ATP5MC3 KAT2A NCAPD3 TRMU CINP MRPL18 ANXA2 C8B ENC1 RBP4 CFD SERPINA10 CA5A CHCHD1 LRR1 TACO1 KDM1A ABHD10 NME1-NME2 RAD51C GTSE1 MRPS7 PDIA4 LAMTOR4 UNG PSRC1 NUDT1 ICAM5 YWHAQ C1QBP RAB42 HSPA14 WDCP MRPL51 SELENBP1 IGF2BP1 SNX10 SS18L2 EIF5A EI24 SLC7A5 NRM POLR3K OIP5 ACSF2 BUB1B METTL26 MT1X ATP5MJ LSM4 TUBB4B MRPL57 ECI2 COX7C MRPS26 PANK1 LANCL1 PEX10 LAGE3 FARP1 AGMAT MRPL42 PRPF19 TMEM52 MRPL34 TRA2B CKLF PHYHIPL FKBP7 HEXIM2 HCFC1R1 ERH SGK2 ALDH4A1 ASF1B NIP7 NUSAP1 IVD CBX3 BIRC5 FAM162A CPOX TRIP13 MACROH2A2 TMEM37 H2AZ1 TGFBR3 ATP5PB CCDC34 GPD1 SUPT16H SLC25A15 SRSF3 SKIC8 PROS1 SLC29A4 COL8A2 UMPS

Column: pone.0075568.s005.xlsx-Downregulated-symbol
Genes (1082): CHAF1A CLPP PXMP2 MRPL16 DGUOK VMA22 TMEM258 TUBB4B MRPL18 PKP3 HP CPNE1 CHAC2 POLR2E MPHOSPH10 ATIC MRAP TIMM8B PSMA6 SRSF9 NDUFC1 SNRPC NAA38 PA2G4 NOP14 PEBP1 PPP1R14B MRPL14 ASH2L MT2A RFC4 NR1H4 WDR18 PGM1 ICAM5 METTL17 LAS1L MRPL13 MGST2 HSBP1 ADK IMMP1L MRPS12 ENOPH1 CRIP1 ENPP3 APOA4 COMMD4 IMP3 BARD1 UBE2T GSTA1 ENO3 RWDD1 BAX ATP5PF SCARB1 RARRES2 PAICS SLC27A2 GPI NME3 CENPV EXOSC4 BCCIP ACY1 HRAS RBBP7 NUDT1 EIF1AX TUBA1C DYNC2I2 ALG6 FUS NOP16 DHRS11 EIF4E2 EEF1B2 BOLA3 POLR2F EEF1AKMT1 ACTA2 ATP5MF ST6GAL1 SNRPF KIF20A CYB5B CDCA7 LYPLA2 TMEM97 ALDH4A1 COMMD9 NDUFA8 DUS1L LRP3 PSMB3 MICOS10 VOPP1 CEACAM1 ATP5F1A NDUFAF8 TMA7 LRP4 BRCC3 STMN1 HHEX C17orf58 ATP5F1E LMNB2 PKM STRADB NPM1 ARSG SLC37A4 CUTA UCHL5 PFN1 TXNDC17 NDUFV2 CSK DCPS NASP VKORC1 RRM2 FKBP1A TMEM203 UNG DGAT1 ALB IDH2 SLC13A5 PSMA2 CDCA3 HNRNPM TM7SF3 C4BPA RILPL2 ACTN4 TPGS2 FKBP11 ALDH1A1 EIF5A CHD1L POP4 PANK1 MRPL12 IQGAP2 CPT2 PSMG1 MDH1 PPA2 NAT14 FZD4 RGN GAMT C1orf53 PIK3R1 CTSC PARP1 FTCD CFI CACYBP CRLS1 SNRPG RBBP4 CNPY3 MRPL34 TCEA3 DDX6 TTYH3 KIF2C BANF1 DHX40 FGA EIF3B APOH F11 NEIL2 SNX10 ALAD TK1 COBLL1 CLSPN NUP93 PRODH2 TMEM98 HMGB1 PAPSS1 GRHPR AURKB CMBL TRIAP1 TM7SF2 MRPS18C MARS2 CHPT1 RPL26L1 CCDC183 CPN2 COPS7A ZNF689 DGCR6L ECHDC1 CSTB SYNE4 GEMIN6 GPD1 MSRA IARS2 PEMT EXOSC2 CHN2 SLIRP GLT8D1 TRIP13 SACK1D ARL2 BATF WDCP IFITM1 SLC5A6 AK2 OIP5 KDM2B ALG14 SZRD1 CSRP1 DNPH1 PLS3 GSN SIX1 DKK4 SAAL1 CBY1 CCND1 ARF1 TGFBR3 MSH6 ACAT2 EED SAMM50 MRPL23 SLC25A15 CDKN3 STAT5A NUP85 RUVBL2 ANXA6 YWHAQ NDUFC2 NSDHL ICAM3 SDF2L1 MCM6 HES6 HEXIM2 QNG1 METRN CGREF1 RAB42 CDC6 TMEM14A SGK2 EVA1A MRPL35 MRPL19 NUDT16L1 UPF1 ACTB MRPL17 RNF126 DAG1 POLR2L BCKDHB REEP6 RAD51 ELP1 CDC20 FKBP7 MIF TBX5 B9D1 IVD SERPINF2 SLCO4A1 TMBIM4 AGTRAP ATXN10 CHDH RNASET2 SERPINA10 LIG1 RPS27A SULT2A1 UQCRC2 TMEM37 CLN3 PRADC1 MRPL40 RNASE4 AGMAT LGALS3BP UBE2NL BIRC5 HNRNPL APOC3 NT5DC2 IGF2BP1 HELLS FAM3B SPARC PRPS1 HAUS1 KIAA2013 CORT ANP32A SNORC LRRC61 DYNLL1 SPCS1 MT-ND3 CHST13 RNF144A NDUFA1 PRPS2 SLC2A9 IGF2 ALKBH2 PRDX1 TIMM21 ORM2 SERPINA6 MRPS2 NR1H3 ATP5PB CKB SESN1 SUCLG1 SCRN2 TAFA5 TFDP1 VIL1 NUP210 NME4 RFC3 LGALS2 PECR TMT1A IFI35 TESC TCEAL8 NDUFAF5 SRSF3 TEDC2 MYO5C FITM2 MRPS24 PNPLA3 SELENOW MGME1 PON3 DQX1 TMEM126A MRPL42 MAD2L1 PRMT7 TMEM160 CYB5A SPR HAMP GRWD1 DHFR CDCA5 CCNA2 AP1S1 GLUD2 ARLN CCT5 YBX1 PDGFRL HSP90AB1 PCYT2 PAGR1 HADH ARL4D FADS2 CA5A MRPL49 LSM3 NUDT5 MAST1 UROD SLC25A1 MRPL51 MTX1 LAMA5 SELENBP1 TMEM52 CUX2 RIDA MRPS26 QPRT CCNB2 HNRNPD ACD TACO1 SDHC CHID1 NDUFS8 TMCC1 PGC ASGR2 VWA1 HNRNPC PDIA6 MAP4K4 ASB8 SF3B5 NDUFB7 PFKFB4 UQCC3 NUDT8 TMEM205 PDIA4 PGM2 XPO4 RPP30 GTF2H5 LSM4 RPS6KA3 MCM3 CHLSN CST3 GLYCTK DPM3 MT1X NTHL1 DGAT2 RPS27L TEX264 POLR3H PPP1R16A NEK6 TMEM135 DEK THOC3 NUSAP1 SKIC8 ZNF207 COX16 PPIL1 FABP5 ESD NUP188 TSPAN6 LOX SOD1 CPSF4 CRISP1 AGBL5 TKFC CBX3 MRPL30 TRAPPC2L MRPL3 RAN ADH5 HNRNPDL STOML2 KNTC1 PAFAH1B3 SCP2 LRR1 POP7 EBP OAF ACSL4 VDAC3 ABHD10 CYC1 NDUFB6 ACSS1 COX14 CDK2 MAT1A NSF ZBED1 MRPL24 GGH LAMTOR4 SLC11A2 KIFC1 ABT1 NDUFB2 ASRGL1 DCK GTF3C2 PRELID1 GTSE1 ANG UHRF1 LPCAT3 TF RAB4A DPCD ATP5PO NEDD8 GPX3 CAT PBK ANP32E RFC5 PIPOX SAA4 ALDH6A1 MRTO4 TIMM13 MARCKSL1 ELOVL2 PRELID2 GPC3 QDPR COX6B1 ITGAE ASF1B H2AZ1 COX15 ALDOA ZNF576 AP1M2 HNRNPA2B1 PRDX2 ECHS1 RRM1 JPT1 EXOSC5 ACAA2 CCDC69 BMP4 TXN2 PAXX SERPIND1 KDM1A NDUFA2 KAT2A HSD3B7 BUB1B MRPL20 AFP TMX1 DMAC1 PCLAF HCFC1R1 TAF9B MIPEP TACC3 AGT MYBL2 CYREN CALM2 MVK CRLF1 AIFM1 SIVA1 NUTF2 LPAR6 FARSA CIAPIN1 SDC2 APOC2 UBE2L6 NET1 MRPL39 SCO1 GSTT1 PSMA4 NCAPG2 PYCARD RITA1 PRICKLE4 THEM6 SARDH ZBTB7A MRPL50 FGB MPC2 ITGB2 DECR1 ZMAT5 RAB17 TUBG1 MACROH2A2 GDPD3 CXXC5 AURKA PSMB5 ALDOC SPC25 CNP ALDH7A1 ZWINT CTSH NDUFB8 UQCR10 CDC123 TTC1 POMGNT2 MRPS14 PTDSS1 HSD17B10 TMEM254 BCL7C POLR2I SNRPD3 SEPHS1 ARSL LSM6 EXOSC3 SLC33A2 CSE1L LCAT MPC1 PGK1 SUV39H2 PACSIN3 IDH1 SAC3D1 METTL26 TLE5 NUDT4 WDR77 MCM4 HACD3 TIMP3 BRI3BP IFFO2 HK2 PSRC1 AP1M1 SLC25A11 LALBA SIRT3 VAMP8 NIPSNAP1 MRPL11 STARD7 HOXB3 GON7 RAD51C SLC38A5 XRCC6 COMT LYZ FOXRED1 RFWD3 SLC25A19 EIF2B1 TMEM106C TOMM5 UQCRH FAM174C COA3 IFT25 MORN2 RUVBL1 EBPL SRM DCPH1 GRPEL1 SNRPD2 HDGF GINS2 C1QBP NDUFB10 DDX39A TRMU GSTA4 INTS9 RHOT2 MTHFD1 MSH2 ACAA1 APOA1 FBL MRPL57 TMPO XYLB LIME1 CHMP2A DDB2 ANPEP NME1-NME2 RBP1 NMT1 POLE2 ATP5F1B FAM162A GLRX5 TAF11 RAB5C PSME2 SERPINA5 SYNCRIP WDR83OS LIPA NDUFA11 DCLRE1A UBAC1 NHERF1 DNAAF5 GMNN NDUFB1 DPEP1 AKT1 DNMT3A TTC39C GAPDH SLC25A33 HNF1A TMEM74B ECH1 RPIA ASGR1 SRD5A3 CDK6 GOT2 LAGE3 TFB1M PITX1 RPS2 TOP2A SEMA4G FUNDC1 IDH3B RBP4 MALSU1 ZSCAN5C ANKRD16 NMRAL1 SORD EPHX2 SNRNP40 ANXA2 CHAF1B SIGMAR1 NRM ADISSP UQCRC1 FAAP20 SUPT16H MT1A TNFSF10 GSTM3 NHP2 NDUFS5 CPS1 MVB12B MRPS7 COPZ1 UBL7 SMYD3 RFC2 MICOS13 TOMM40 DUT PRIM2 ENC1 TPI1 WWP2 UBE2N HSDL2 TYMS PPIH PPIA DARS1 NCAPD2 UBE2C GCAT TRIM14 ANXA4 ERH PRIM1 YDJC FGG RPL36AL SHMT1 CCDC167 LANCL1 UQCRQ CISD1 ALYREF GLDC NEDD9 CDC26 HSPA14 ZBED3 CDCA8 F12 NUP155 NAAA TPX2 ATP5F1D CKLF SP5 SLC2A4RG SRSF7 DIO1 DPP4 UBL5 NAT10 MT1F CENPW RRP7A STARD10 IMPA2 RNF128 B4GALT2 COQ8A THAP11 CFD SVIP CENPM PLPP3 DUSP9 COL8A2 CD68 CEBPA C8B AMZ2 MTTP ANKRD39 LDHA MCM5 HSPBP1 BAMBI NDUFA7 MCEE ENTREP3 IL17RB MASP2 POLD2 HNRNPR CCDC86 TECR ATOX1 GLUD1 ONECUT1 LRG1 BST2 HAT1 ALDH1B1 CHEK2 DBNL STEAP3 JPT2 PRPF6 ZFTRAF1 GJB1 ATP5MC1 MTFR2 RNASEH2A MCM2 OBSL1 SNX17 SLC27A3 SHCBP1 RTN4IP1 KYAT1 ZFYVE21 ITGB1BP1 GEMIN5 ELP5 MT1B FABP1 LSM7 HMGN3 HSPB7 DHODH TUBA1B RPA1 C1orf115 SSRP1 CSTF2 FKBP4 MRPL41 PCNA SNRNP25 NIP7 HSPB1 MTAP SUMO3 CHCHD1 CDCA4 POLR3K COX7B COX8A SUB1 HNMT ELAVL1 EI24 SDHD MZT2B MCM7 ROMO1 PLAGL2 MRPS28 SS18L2 H4C9 RPA3 PCSK9 PTMA DBI STX10 GATB LAP3 NDUFS3 KIF11 RPS7 CTDSPL CD320 DLAT MEIS2 SNUPN POP5 UMPS TMEM45A PAQR8 ARHGAP18 RPS29 RPS19BP1 PARP2 TTR ETV4 C2orf15 ABHD14A BRPF3 GPX2 CDK4 HSD17B7 CCDC34 SMARCD2 AADAT HDAC1 NTMT1 BLOC1S1 POLE3 SELENOP PROS1 PLLP CRELD2 GINS4 RCC1L AS3MT PRUNE1 RHBG FCGRT PPIF PFKFB3 TIMM23 DDC TRA2B LMNB1 HMGB2 RPA2 CCNE1 SLC7A5 RAB11FIP3 SLC29A4 ATP5IF1 THYN1 CCDC142 GPHA2 SFXN3 PSMB2 ATP5ME GPR160 CETN2 ENO1 NDUFAB1 UGT2A3 EME1 THOC6 TPM3 OSTC HYAL2 PRC1 SNRPD1 ATP5MC3 SLC61A1 SLC27A5 MRPS33 TOMM22 CCDC124 RMI2 MTFP1 UBR7 PSMB8 CHMP1A ZNRF3 CIAO2A SDHA SLC2A3 GCHFR CDK2AP1 CCNB1 PPT1 NDUFA9 GALK1 DTYMK CASP6 NCAPD3 CBX1 PAH CUTC SCLY FSAF1 UBE2L3 AGK BPNT1 GADD45GIP1 MRPS34 PLOD1 C4BPB TOE1 CDC45 ERGIC1 SCD MT1HL1 LY9 PHB1 COA6 GTF3A PON2 ACSF2 GPER1 SDHAF3 LAMTOR2 ATP5MJ FARP1 VWCE MRPL27 FDXR PHYHIPL ODAM SDC1 GSTO2 PEX10 IGSF1 PRPF19 DNMT1 POLR2G ATAD2 NDRG1 DECR2 MSRB1 ALDH18A1 ASCC1 CKAP2 TUBB CPOX SLC25A10 NREP KIF22 IFI30 DCTPP1 SNRPB REPIN1 FAM169A MT1G CCDC51 DARS2 GSTA2 ECI2 NDUFA3 ZNHIT1 COX17 METAP2 FEN1 RAD51AP1 METTL27 ADRA2C MRPL28
